Source: Rummagene, which extracts columns of genes from supplementary tables. Genes are given as human symbols even where the study used another organism, and not in the table's order.

Genes (39): IL23A, INS, FGF21, DUSP8, ENTPD1, ST3GAL5, CSRP2, PDGFRA, MMP9, SOX9, TNF, FCSK, PRKCD, DDIT3, HES1, PPARGC1A, SERPINB5, RHOB, CCND1, PLAU, MT-CO2, IL1B, TGFB2, ITGA5, HRK, GADD45A, TH, SOCS3, IFNB1, BCL2L1, REN, IL6, CDK4, MMP13, HBG1, MMP2, JUN, RB1, IFNG
Column: v1.xml-Table_1-Transcriptional_Regulation

Paper: PMC5457671
